Paper: PMC12296510 (part 1 of 3)
Gene lists read by software from the paper's tables and supplementary files (Rummagene). Names were converted to human gene symbols, whatever the organism studied; row order is not kept.

Column: mmc3.xlsx-Table_S2A-Unnamed_10
Genes (2276): A2M A2ML1 AAAS AARS1 AASDHPPT ABCB7 ABCD1 ABCD3 ABCF1 ABCF2 ABCF3 ABCG2 ABLIM1 ABRAXAS2 ACAA2 ACACA ACACB ACAD9 ACADM ACADVL ACAT1 ACBD3 ACIN1 ACLY ACO2 ACOT8 ACOT9 ACOX3 ACP1 ACSL3 ACSL4 ACTA1 ACTG1 ACTL6A ACTN1 ACTN4 ACTR2 ACTR3 ADAR ADNP ADRM1 ADSL AFAP1 AFF4 AFG2B AFG3L2 AGO2 AGO3 AGPS AHCTF1 AHCY AHNAK AHNAK2 AHSA1 AIFM1 AIMP1 AIMP2 AK2 AK4 AKAP1 AKAP8 AKAP8L AKAP9 ALDH18A1 ALDH1B1 ALDH3A2 ALDH7A1 ALDH9A1 ALDOA ALG1 ALOX12B ALOXE3 ALPP ALYREF AMOTL1 ANKHD1 ANKLE2 ANKRD17 ANLN ANTXR1 ANXA1 ANXA11 ANXA2 ANXA3 ANXA4 ANXA5 ANXA6 ANXA7 AP1B1 AP1G1 AP2A1 AP2A2 AP2B1 AP2M1 AP2S1 AP3B1 AP3D1 APEH APEX1 API5 APOA1 APOBEC3C APOD APRT APTX AQR ARCN1 ARF4 ARF5 ARF6 ARG1 ARGLU1 ARHGAP11A ARHGAP21 ARHGEF1 ARHGEF17 ARHGEF2 ARID3A ARID5B ARL1 ARL6IP4 ARL6IP5 ARPC1A ARPC1B ARPC2 ARPC3 ARPC4 ARPC5 ARPC5L ARRB2 ASAH1 ASH2L ASPH ASS1 ATAD1 ATAD3A ATAD3B ATL3 ATP1A1 ATP1B1 ATP1B3 ATP2A2 ATP2B1 ATP2C1 ATP5F1A ATP5F1B ATP5F1C ATP5F1D ATP5MF ATP5MG ATP5PB ATP5PD ATP5PF ATP5PO ATP6AP1 ATP6V0A1 ATP6V0D1 ATP6V1A ATXN10 ATXN2 ATXN2L AUP1 AURKA AURKB AZGP1 B2M BAG1 BAG2 BAG3 BAG5 BANF1 BASP1 BBX BCAP31 BCAS2 BCLAF1 BCOR BLMH BLVRA BMP2K BMS1 BOP1 BPIFA1 BPIFB1 BRIX1 BSG BST2 BTF3 BUB3 BUD23 BZW2 C11orf98 C19orf53 C1QBP C1orf35 C3 C8orf33 CACYBP CAD CALD1 CALML3 CALML5 CALR CALU CAMK2D CAMK2G CAND1 CANX CAP1 CAPG CAPN1 CAPN2 CAPNS2 CAPRIN1 CAPZA1 CAPZA2 CAPZB CARMIL1 CASP14 CAST CAT CAV1 CAV2 CAVIN1 CAVIN3 CBR1 CBX3 CBX4 CBX5 CBX8 CCAR1 CCAR2 CCDC124 CCDC137 CCDC47 CCDC6 CCDC86 CCDC97 CCN1 CCNC CCNK CCNT1 CCT2 CCT3 CCT4 CCT5 CCT6A CCT7 CCT8 CD109 CD44 CD55 CD59 CDC20 CDC27 CDC42 CDC42EP1 CDC42SE1 CDC5L CDC73 CDK1 CDK11B CDK12 CDK19 CDK2 CDK5RAP2 CDK9 CDKN2A CDKN2AIP CDSN CEBPZ CEP131 CEP152 CEP170 CEP350 CEP43 CEP44 CEP55 CEP85 CFAP20 CFL1 CFL2 CGN CHAF1A CHCHD2 CHCHD3 CHD1 CHD3 CHD4 CHD7 CHERP CHLSN CHMP4B CHORDC1 CHTF18 CHTOP CIRBP CISD1 CIT CKAP4 CKAP5 CKB CLASP1 CLIC1 CLINT1 CLK3 CLPB CLPTM1L CLPX CLTA CLTB CLTC CLU CMAS CMSS1 CNBP CNNM2 CNOT1 CNOT12 CNP CNPY2 CNTNAP4 COA7 COASY COBL COLGALT1 COMT COP1 COPA COPB1 COPB2 COPE COPG1 COPS3 COPS4 COQ8A CORO1B CORO1C CORO2A COX15 COX4I1 COX5A COX5B COXFA4 CP CPA4 CPM CPNE1 CPNE3 CPNE8 CPS1 CPSF1 CPSF2 CPSF3 CPSF6 CPSF7 CPT1A CRNKL1 CRTAP CRTC2 CRTC3 CS CSDE1 CSE1L CSNK1A1 CSNK1E CSNK2A1 CSNK2A2 CSNK2B CSRP1 CST4 CST6 CSTA CSTB CSTF2 CTBP2 CTH CTNNA1 CTNNB1 CTNNBL1 CTNND1 CTPS1 CTR9 CTSA CTSB CTSC CTSD CTSV CTSZ CTTN CUL1 CUL2 CUL3 CUL4A CUL4B CUL5 CUX1 CWC15 CYB5B CYB5R3 CYBRD1 CYC1 CYCS CYFIP1 CYRIB DAB2 DAG1 DAP DAP3 DAPK3 DARS1 DARS2 DAZAP1 DBN1 DBNL DBR1 DCAF1 DCAF13 DCAF7 DCAF8 DCD DCTN1 DCTN2 DCTN5 DDB1 DDOST DDX1 DDX17 DDX18 DDX19B DDX20 DDX21 DDX23 DDX24 DDX27 DDX28 DDX31 DDX39A DDX39B DDX3X DDX41 DDX42 DDX46 DDX47 DDX5 DDX52 DDX54 DDX55 DDX56 DDX6 DECR1 DECR2 DEK DENND2B DERL1 DERPC DHCR24 DHCR7 DHRS7B DHX15 DHX16 DHX29 DHX30 DHX36 DHX37 DHX8 DHX9 DIAPH1 DIAPH3 DIDO1 DIMT1 DIS3 DIS3L2 DKC1 DLAT DLD DLG5 DLST DMBT1 DMD DNAJA1 DNAJA2 DNAJA3 DNAJB11 DNAJB12 DNAJB4 DNAJB6 DNAJC10 DNAJC11 DNAJC13 DNAJC21 DNAJC7 DNAJC8 DNAJC9 DNM1L DNM2 DNMT1 DOCK7 DPM1 DPYSL2 DRG1 DSC1 DSC2 DSC3 DSG1 DSG2 DSP DST DSTN DTL DUT DYNC1H1 DYNC1I2 DYNC1LI1 DYNC1LI2 DYNLL1 EBNA1BP2 EBP ECD ECEL1 ECH1 ECHDC1 ECHS1 ECI2 ECM1 ECPAS ECT2 EDC4 EEF1A1 EEF1B2 EEF1D EEF1E1 EEF1G EEF2 EFTUD2 EGFL7 EGFR EHD2 EHD4 EIF2A EIF2AK2 EIF2S1 EIF2S2 EIF2S3 EIF3A EIF3B EIF3D EIF3E EIF3F EIF3G EIF3H EIF3I EIF3J EIF3K EIF3L EIF3M EIF4A1 EIF4A3 EIF4B EIF4E2 EIF4ENIF1 EIF4G1 EIF4G2 EIF4H EIF5A EIF5B EIF6 ELAC2 ELAVL1 ELOB ELOC ELP1 EMD EMG1 EML4 ENAH ENO1 ENY2 EPHX1 EPPK1 EPRS1 EPS15 EPS15L1 EPS8L2 ERAL1 ERAP1 ERBIN ERCC6 ERGIC1 ERH ERLIN2 ERMP1 ERP29 ERP44 ESPL1 ESYT1 ESYT2 ETF1 ETFA ETFB EWSR1 EXOC4 EXOSC1 EXOSC10 EXOSC2 EXOSC3 EXOSC4 EXOSC6 EXOSC7 EXOSC9 EZR FABP5 FADS1 FAF2 FAM120A FAM120B FAM91A1 FANCD2 FANCI FAR1 FARS2 FARSA FARSB FASN FASTKD1 FASTKD4 FBL FBRS FBXO21 FBXO31 FCHO2 FDFT1 FDPS FEN1 FERMT2 FGA FGD6 FGG FH FHL2 FIP1L1 FIS1 FKBP10 FKBP4 FKBP5 FKBP8 FLG FLG2 FLII FLNA FLNB FLOT1 FLOT2 FLYWCH2 FMR1 FN1 FNDC3B FOLR1 FOXK1 FOXRED1 FRG1 FSCN1 FTSJ3 FUBP1 FUBP3 FUS FXR1 FXR2 FYN G3BP1 G3BP2 G6PD GAA GALNT2 GANAB GAPDH GAPVD1 GAR1 GARS1 GART GAS1 GATAD2A GATAD2B GBA1 GBF1 GCDH GCLM GCN1 GDI2 GEMIN4 GEMIN5 GEMIN8 GET3 GFM1 GFPT1 GGCT GGH GHITM GIGYF2 GLG1 GLRX GLRX3 GLS GLUD1 GMDS GMPPA GMPS GNA11 GNA13 GNAI1 GNAI2 GNAI3 GNAO1 GNAS GNB2 GNB4 GNG12 GNL2 GNL3 GOLGA2 GOLGA3 GOT2 GPATCH11 GPATCH4 GPATCH8 GPC1 GPD2 GPI GPKOW GPRC5A GPS1 GPX8 GRPEL1 GRSF1 GRWD1 GSDMA GSE1 GSK3B GSN GSPT1 GSTK1 GSTM3 GSTP1 GTF2I GTF2IRD1 GTF3C1 GTF3C2 GTF3C3 GTF3C4 GTF3C5 GTPBP4 GTPBP6 GTSE1 H1-10 H1-2 H1-4 H1-5 H2BC26 HACD2 HACD3 HACL2 HADHA HADHB HAL HARS1 HARS2 HAT1 HAX1 HBA2 HBB HCCS HCFC1 HDAC1 HDAC2 HDGF HDGFL2 HDHD5 HDLBP HEATR1 HELZ HERC2 HERC4 HEXB HEXIM1 HIP1 HIP1R HIRA HK2 HLA-A HLA-B HLA-C HLTF HM13 HMG20B HMGA1 HMGB1 HMGN1 HMMR HNRNPA0 HNRNPA1 HNRNPA2B1 HNRNPA3 HNRNPAB HNRNPC HNRNPD HNRNPDL HNRNPF HNRNPH1 HNRNPH2 HNRNPH3 HNRNPK HNRNPL HNRNPLL HNRNPM HNRNPR HNRNPU HNRNPUL1 HNRNPUL2 HP HP1BP3 HPDL HPRT1 HRNR HS2ST1 HSD17B10 HSD17B4 HSDL2 HSP90AA1 HSP90AB1 HSP90B1 HSPA4 HSPA4L HSPA5 HSPA8 HSPA9 HSPB1 HSPD1 HSPE1 HSPH1 HTATSF1 HTRA1 HUWE1 HYOU1 IARS1 IARS2 ICAM1 ICAM5 IDE IDH1 IDH2 IDH3A IDH3B IFI16 IFI35 IFITM3 IGBP1 IGF2BP1 IGF2BP3 IGF2R IK ILF2 ILF3 ILK IMMT IMPA2 IMPDH1 IMPDH2 INF2 INTS3 INTS6 IPO4 IPO5 IPO7 IPO8 IPO9 IQGAP1 IRF2BP2 IRS2 ISCU ITGB1 ITPR1 ITPR2 ITPR3 ITPRID2 IVL IWS1 JAK1 JCHAIN JPT2 JUNB JUP KANK2 KARS1 KCMF1 KCTD10 KDELR2 KDM1A KDM3B KEAP1 KHDRBS1 KHSRP KIAA1671 KIF14 KIF22 KIF23 KIF2A KIF2C KIF4A KIF5B KIFC1 KIFC3 KLK7 KMT2D KNL1 KNSTRN KPLCE KPNA1 KPNA2 KPNA3 KPNA4 KPNA6 KPNB1 KPRP KRR1 KRT1 KRT18 KRT6B KRT78 KRT9 KTN1 L1CAM LACRT LACTB LAMA5 LAMB1 LAMC1 LAMP1 LAMTOR1 LAMTOR4 LANCL1 LARP1 LARP4 LARP4B LARP7 LARS1 LASP1 LBR LCN1 LCP1 LDHA LDHB LEMD2 LEMD3 LEO1 LETM1 LGALS1 LGALS3 LGALS3BP LGALS7B LIG3 LIMA1 LIMCH1 LIMD1 LIN7C LMNA LMNB1 LMNB2 LMO7 LONP1 LONP2 LORICRIN LPCAT1 LPP LRCH1 LRCH3 LRPPRC LRRC40 LRRC47 LRRC59 LRRFIP1 LRRFIP2 LSG1 LSM12 LSM14A LSM3 LTF LUC7L LUC7L2 LUC7L3 LUZP1 LYAR LYN LYPD3 LYZ LZTS2 MACF1 MACROH2A1 MAGED2 MAIP1 MAP4 MAP4K4 MAP7 MAP7D1 MAPK1 MARCKS MARCKSL1 MARK1 MARK3 MARS1 MAT2A MATR3 MAU2 MAZ MBOAT7 MCAM MCCC1 MCCC2 MCM2 MCM3 MCM4 MCM5 MCM6 MCM7 MCMBP MCRIP2 MCTP2 MDH1 MDH2 MED1 MED10 MED11 MED12 MED13 MED13L MED14 MED15 MED16 MED17 MED18 MED20 MED21 MED22 MED24 MED27 MED28 MED30 MED31 MED4 MED6 MED7 MED8 MEF2D MELTF MEPCE METAP2 MFAP1 MFN2 MGME1 MGST1 MGST3 MICAL3 MIDEAS MIF MISP MKI67 MLF2 MLH1 MLYCD MMS19 MN1 MOB4 MORF4L2 MOV10 MPG MPLKIP MPP7 MPRIP MRE11 MRM1 MRM3 MRPL11 MRPL12 MRPL13 MRPL14 MRPL15 MRPL17 MRPL19 MRPL22 MRPL23 MRPL24 MRPL28 MRPL3 MRPL30 MRPL37 MRPL38 MRPL39 MRPL4 MRPL40 MRPL41 MRPL44 MRPL45 MRPL46 MRPL47 MRPL48 MRPL49 MRPL53 MRPL55 MRPS10 MRPS18A MRPS18B MRPS2 MRPS22 MRPS23 MRPS25 MRPS26 MRPS27 MRPS28 MRPS30 MRPS31 MRPS34 MRPS35 MRPS5 MRPS6 MRPS7 MRPS9 MRTO4 MSH2 MSH3 MSH6 MSN MT-CO2 MTA2 MTA3 MTARC1 MTCH2 MTCL1 MTCL2 MTDH MTG2 MTHFD1 MTHFD1L MTHFD2 MTPAP MTREX MUC5B MUCL1 MVP MYADM MYBBP1A MYCBP2 MYH10 MYH9 MYL6 MYL6B MYO10 MYO18A MYO19 MYO1B MYO1C MYO1E MYO1F MYO5A MYO5B MYO5C MYO6 MYOF MYPN N4BP3 NACA NACC1 NADK2 NAMPT NANS NAP1L1 NAP1L4 NARS1 NASP NAT10 NCAPD2 NCAPG NCAPG2 NCAPH NCBP1 NCCRP1 NCKAP1 NCLN NCOA3 NCOA6 NCOR1 NCOR2 NCSTN NDUFA10 NDUFA13 NDUFA5 NDUFA8 NDUFA9 NDUFAB1 NDUFB10 NDUFB11 NDUFB4 NDUFB9 NDUFS1 NDUFS2 NDUFS3 NDUFS5 NDUFS8 NEK7 NELFA NELFE NES NEXN NF2 NFIA NFIB NFIC NFKB2 NFS1 NFXL1 NHERF1 NHERF2 NHP2 NHS NHSL1 NIBAN2 NIFK NIPBL NIPSNAP1 NKRF NME1 NMNAT1 NOB1 NOL6 NOL7 NOLC1 NOMO1 NONO NOP14 NOP16 NOP2 NOP56 NOP58 NOSIP NPEPPS NPLOC4 NPM1 NPM3 NR4A3 NRAS NSDHL NSF NSUN2 NSUN5 NTPCR NUCB1 NUCKS1 NUCLEOLIN NUDC NUDCD2 NUDT21 NUDT5 NUFIP2 NUMA1 NUMB NUP107 NUP133 NUP153 NUP155 NUP160 NUP188 NUP205 NUP210 NUP214 NUP43 NUP50 NUP54 NUP62 NUP85 NUP88 NUP93 NUP98 NUSAP1 NVL NXF1 OGDH OGT OLA1 OPA1 OTULIN OXA1L OXCT1 OXSR1 P3H1 P4HA1 P4HB PA2G4 PABPC1 PABPC4 PABPN1 PACSIN3 PAF1 PAICS PAIP1 PAK1IP1 PALLD PALM2AKAP2 PALMD PALS1 PAPSS2 PARD3 PARK7 PARL PARP1 PARP12 PATJ PAWR PAXIP1 PC PCBP1 PCBP2 PCCA PCCB PCF11 PCID2 PCK2 PCLAF PCM1 PCMT1 PCMTD1 PCNA PCNP PCNT PCSK9 PDCD10 PDCD11 PDCD4 PDCD6 PDCD6IP PDE3A PDHA1 PDHB PDHX PDIA3 PDIA4 PDIA6 PDLIM1 PDLIM5 PDLIM7 PDS5A PEAK1 PEBP1 PEF1 PELO PES1 PEX14 PFAS PFDN2 PFKL PFKM PFKP PFN1 PGAM1 PGAM5 PGD PGK1 PGM1 PGRMC1 PGRMC2 PHAX PHB1 PHB2 PHC2 PHC3 PHF3 PHF5A PHF6 PHGDH PHLDB2 PICALM PIGR PIK3C2A PIK3C2B PIK3R4 PIP PIP5K1A PKM PKN2 PKP1 PKP2 PKP3 PKP4 PLAA PLBD1 PLD2 PLEC PLEKHA5 PLEKHG3 PLIN3 PLK1 PLOD1 PLOD2 PLOD3 PLRG1 PLS3 PML PMPCB PMS2 PNN PNP PNPLA6 PNPT1 PODXL POF1B POLA1 POLD1 POLD3 POLDIP2 POLDIP3 POLR1C POLR1E POLR1G POLR2A POLR2B POLR2C POLR2E POLRMT POM121 POP1 POP4 POR PPA1 PPFIA1 PPFIBP1 PPHLN1 PPIA PPIB PPIH PPIL2 PPIP5K2 PPM1G PPME1 PPP1CA PPP1CB PPP1CC PPP1R10 PPP1R11 PPP1R12A PPP1R13L PPP1R15B PPP1R18 PPP1R2 PPP1R7 PPP1R8 PPP1R9A PPP1R9B PPP2CA PPP2R1A PPP2R1B PPP2R2A PPP2R2D PPP2R3A PPP2R5A PPP2R5C PPP2R5D PPP2R5E PPP3CA PPP3R1 PPP6C PPP6R3 PPT1 PQBP1 PRB1 PRB2 PRB3 PRB4 PRC1 PRCC PRDX1 PRDX2 PRDX3 PRDX4 PRDX5 PRDX6 PRH2 PRKAA1 PRKAR2A PRKCA PRKCI PRKCSH PRKDC PRMT1 PRMT5 PRNP PRORP PROSER2 PRP4K PRPF19 PRPF3 PRPF31 PRPF38A PRPF38B PRPF4 PRPF40A PRPF6 PRPF8 PRPS1 PRR14L PRR4 PRRC2A PRRC2B PRRC2C PRSS2 PRSS21 PRSS56 PSIP1 PSMA1 PSMA2 PSMA3 PSMA4 PSMA5 PSMA6 PSMA7 PSMB1 PSMB2 PSMB3 PSMB4 PSMB5 PSMB7 PSMC1 PSMC2 PSMC3 PSMC4 PSMC5 PSMC6 PSMD1 PSMD11 PSMD12 PSMD13 PSMD14 PSMD2 PSMD3 PSMD4 PSMD5 PSMD6 PSMD7 PSME1 PSME3 PSMG1 PSMG2 PSPC1 PTBP1 PTCD3 PTDSS1 PTGES3 PTMA PTMS PTPMT1 PTPN1 PTPRD PUF60 PUM1 PUM3 PURA PURB PUS1 PWP1 PYCR1 PYCR2 PYCR3 PYM1 QARS1 QPCTL RAB10 RAB11FIP1 RAB11FIP5 RAB14 RAB18 RAB1A RAB1B RAB21 RAB2A RAB30 RAB34 RAB35 RAB5A RAB5B RAB5C RAB6A RAB7A RAB9A RAC1 RACGAP1 RACK1 RAD23B RAD50 RAE1 RAI14 RALA RALBP1 RALY RAN RANBP1 RANBP2 RANGAP1 RAP1B RAP2C RARS1 RASSF7 RASSF8 RAVER1 RBBP4 RBBP5 RBBP7 RBM10 RBM12 RBM14 RBM15 RBM17 RBM25 RBM26 RBM27 RBM28 RBM3 RBM33 RBM34 RBM39 RBM4 RBM42 RBM47 RBM5 RBM7 RBM8A RBMX RBX1 RCC1 RCC2 RCN1 RCN2 RCOR1 RDX RECQL REPIN1 REPS1 RER1 RFC1 RFC2 RFC3 RFC4 RFC5 RHBDD2 RHOA RHOB RHOG RHOT2 RICTOR RIF1 RIMS1 RING1 RNF114 RNF2 RNF20 RNF220 RNF40 RNF7 RNH1 RNMT RNPEP RNPS1 RO60 RP2 RPA1 RPA2 RPA3 RPAP3 RPL10 RPL10A RPL11 RPL12 RPL13 RPL13A RPL14 RPL15 RPL17 RPL18 RPL18A RPL19 RPL21 RPL22 RPL23 RPL23A RPL24 RPL26 RPL27 RPL27A RPL28 RPL29 RPL3 RPL30 RPL31 RPL32 RPL34 RPL35 RPL35A RPL36 RPL36A RPL37A RPL38 RPL4 RPL5 RPL6 RPL7 RPL7A RPL7L1 RPL8 RPLP0 RPLP1 RPLP2 RPN1 RPN2 RPP30 RPRD1B RPRD2 RPS10 RPS11 RPS12 RPS13 RPS14 RPS15 RPS15A RPS16 RPS17 RPS18 RPS19 RPS2 RPS20 RPS21 RPS23 RPS24 RPS25 RPS26 RPS27 RPS27A RPS27L RPS28 RPS29 RPS3 RPS3A RPS4X RPS5 RPS6 RPS6KA3 RPS7 RPS8 RPS9 RPSA RPTOR RRAS2 RRBP1 RRM1 RRP1 RRP12 RRP1B RRP8 RRS1 RSL1D1 RTCB RTF1 RTN4 RTN4RL2 RTRAF RUVBL1 RUVBL2 S100A10 S100A11 S100A14 S100A16 S100A4 S100A6 S100A7 S100A8 S100A9 S100P SACK1D SACK1H SACM1L SAE1 SAFB SAMM50 SARM1 SARNP SARS1 SARS2 SART1 SART3 SBSN SCAF8 SCAMP3 SCD SCGB1D2 SCRIB SCYL1 SDC2 SDF2L1 SDHA SDHB SDR9C7 SEC11A SEC13 SEC16A SEC22B SEC23A SEC23B SEC23IP SEC24B SEC24C SEC31A SEC61A1 SEC61B SEC63 SEH1L SEMG2 SENP1 SEPTIN10 SEPTIN2 SEPTIN7 SEPTIN9 SERBP1 SERPINA1 SERPINA12 SERPINA3 SERPINB12 SERPINB2 SERPINB3 SERPINB4 SERPINB5 SERPINB6 SERPINB7 SERPINH1 SET SETX SF1 SF3A1 SF3A2 SF3A3 SF3B1 SF3B2 SF3B3 SF3B4 SF3B5 SF3B6 SFN SFPQ SFSWAP SFXN1 SFXN3 SFXN4 SGO1 SGO2 SH3PXD2A SH3PXD2B SHC1 SHCBP1 SHMT2 SHROOM3 SIN3A SIPA1 SIPA1L1 SIPA1L2 SKIC3 SKIC8 SKP1 SLC16A1 SLC16A3 SLC1A3 SLC1A5 SLC25A1 SLC25A10 SLC25A11 SLC25A12 SLC25A13 SLC25A19 SLC25A22 SLC25A24 SLC25A3 SLC25A4 SLC25A5 SLC25A6 SLC27A2 SLC27A4 SLC2A1 SLC30A1 SLC30A7 SLC35B2 SLC38A1 SLC39A7 SLC3A2 SLC43A3 SLC4A1AP SLC7A5 SLIRP SLMAP SLPI SLX9 SMARCA4 SMARCA5 SMARCC1 SMARCC2 SMARCE1 SMC1A SMC2 SMC3 SMC4 SMCHD1 SMN2 SMNDC1 SMR3B SMTN SMU1 SND1 SNRNP200 SNRNP40 SNRNP70 SNRPA SNRPA1 SNRPB2 SNRPC SNRPD1 SNRPD2 SNRPD3 SNRPE SNRPF SNTB2 SNU13 SNW1 SNX27 SNX33 SNX9 SON SORBS2 SORBS3 SP1 SP2 SP3 SPATS2L SPECC1 SPECC1L SPR SPRR2E SPRR3 SPTAN1 SPTBN1 SPTBN2 SPTLC1 SQSTM1 SRFBP1 SRGAP1 SRP14 SRP68 SRP72 SRP9 SRPK1 SRPRA SRPRB SRRM1 SRRM2 SRRT SRSF1 SRSF10 SRSF11 SRSF2 SRSF3 SRSF4 SRSF5 SRSF6 SRSF7 SRSF9 SSB SSBP1 SSR1 SSR4 SSRP1 ST13 STAT3 STAU2 STIM2 STIP1 STK26 STOM STOML2 STON2 STRAP STRIP1 STRN STRN3 STRN4 STT3A STT3B STUB1 STXBP1 SUB1 SUCLA2 SUCLG1 SUCLG2 SUPT16H SURF4 SURF6 SVIL SYNCRIP SYNPO TAF15 TAGLN2 TALDO1 TAP1 TAP2 TAPBP TARDBP TARS1 TARS2 TBC1D15 TBL1XR1 TBL2 TCEA1 TCERG1 TCF20 TCF25 TCN1 TCOF1 TCP1 TEAD1 TECR TES TF TFAM TFAP2A TFB1M TFB2M TFG TFIP11 TFRC TGM1 TGM3 TGM5 THBS1 THOC2 THOC3 THRAP3 TIA1 TIMM13 TIMM21 TIMM23 TIMM44 TIMM50 TIMMDC1 TIPRL TJP1 TJP2 TJP3 TKT TLN1 TM4SF1 TM9SF3 TMA16 TMCO1 TMED10 TMED2 TMED9 TMEM165 TMEM201 TMEM209 TMEM263 TMEM33 TMEM41B TMEM43 TMEM97 TMOD3 TMPO TMX3 TNFAIP1 TNPO1 TNPO3 TNRC18 TNRC6A TNRC6B TNS1 TOE1 TOMM22 TOMM40 TOMM70 TOP1 TOP2A TOR1AIP1 TOR1AIP2 TOX4 TP53BP2 TPI1 TPM1 TPM3 TPM4 TPP1 TPR TPRN TPX2 TRA2B TRAF2 TRAF3IP2 TRAF7 TRAM1 TRAP1 TRIM25 TRIM27 TRIM28 TRIM29 TRIM33 TRIM56 TRIP13 TRIP6 TRIR TRMT1 TRMT10C TRMT1L TRMT2A TRMT6 TRPS1 TSFM TSG101 TSLIG3A TSLIG3B TSR1 TST TTLL12 TUBA1B TUBA1C TUBA4A TUBB TUBB4B TUBB6 TUBG1 TUFM TWF1 TXLNA TXN TXNDC5 TXNL1 TYMP TYMS U2AF1 U2AF2 U2SURP UACA UBA1 UBAC2 UBAP2 UBAP2L UBE2A UBE2M UBE2N UBN1 UBR4 UBR5 UBTF UCHL5 UCK2 UFD1 UGDH UGGT1 UGP2 UHRF1 UMPS UNC45A UPF1 UPF2 UPF3B UQCRC1 UQCRC2 UQCRFS1 UQCRH USO1 USP10 USP14 USP15 USP39 USP5 USP7 USP9X UTP14A UTP18 UTP20 UTP25 VANGL1 VAPA VAPB VARS1 VASP VAT1 VCL VCP VDAC1 VDAC2 VDAC3 VEZF1 VIM VMAC VPS16 VPS18 VPS26A VPS35 VRK1 VWA8 WAC WARS1 WASHC5 WBP11 WDR1 WDR11 WDR18 WDR33 WDR36 WDR5 WDR70 WDR74 WDR77 WDR82 WLS WNK1 WRNIP1 WWP2 XAB2 XPO1 XPO5 XPOT XRCC1 XRCC5 XRCC6 XRN1 XRN2 YAF2 YARS1 YBX1 YBX3 YEATS2 YES1 YKT6 YLPM1 YME1L1 YTHDC2 YTHDF2 YTHDF3 YWHAB YWHAE YWHAG YWHAH YWHAQ YWHAZ ZBED1 ZBTB1 ZBTB21 ZBTB25 ZC3H11A ZC3H18 ZC3H4 ZC3HAV1 ZCCHC8 ZCRB1 ZDHHC5 ZFR ZG16B ZGPAT ZKSCAN1 ZNF207 ZNF281 ZNF593 ZNF598 ZNF609 ZNF622 ZNF638 ZNF787 ZYX

Column: mmc4.xlsx-Table_S3A-Unnamed_6
Genes (1884): AAAS AAK1 AARSD1 AATF ABCC2 ABCF1 ABI1 ABI2 ABLIM1 ABRAXAS2 ACACA ACBD5 ACIN1 ACLY ACTN4 ADAM17 ADAM9 ADAR ADD1 ADD3 ADGRE5 ADGRG1 ADNP ADRM1 ADSL ADSS2 AEBP2 AFAP1 AFAP1L2 AFF4 AFG2A AGFG1 AGO2 AGPS AHCTF1 AHCYL2 AHNAK AHNAK2 AIMP1 AKAP1 AKAP12 AKAP13 AKAP17A AKAP8 AKAP8L AKR1B10 AKR1C3 AKT1S1 AKT2 ALDH1A1 ALDH3A1 ALDH3A2 ALDOA ALKBH5 ALMS1 ALYREF AMFR ANAPC1 ANAPC7 ANK2 ANKHD1 ANKLE2 ANKRD17 ANKRD28 ANKRD52 ANLN ANO6 ANP32A ANXA1 ANXA2 AP1M1 AP1S2 AP2B1 AP2M1 AP3B1 AP3D1 AP3S1 APEH API5 APPL1 ARAF ARFGAP1 ARFGAP2 ARFGEF1 ARFGEF2 ARFIP1 ARFIP2 ARHGAP1 ARHGAP12 ARHGAP17 ARHGAP18 ARHGAP29 ARHGAP35 ARHGDIA ARHGEF1 ARHGEF10 ARHGEF2 ARHGEF7 ARID1A ARID2 ARID4B ARL2BP ARL3 ARL6IP4 ARMC10 ARMCX3 ARPC1B ARV1 ASAP1 ASCC3 ASF1B ASH2L ASMTL ASPH ASPSCR1 ATAD2 ATF1 ATG4B ATP13A1 ATP2B1 ATP2B4 ATP2C1 ATP6V1G1 ATPAF1 ATRX ATXN10 ATXN2 ATXN2L AUP1 AURKB AVEN BABAM1 BACC1 BAD BAG2 BAG3 BAG6 BAIAP2 BAIAP2L1 BASP1 BAZ1A BAZ1B BAZ2A BCAR1 BCAR3 BCL2L13 BCLAF1 BET1 BICC1 BICD2 BIN1 BIRC6 BMI1 BMS1 BOD1L1 BOP1 BORCS6 BPTF BRAT1 BRD2 BRD4 BTF3 BUD23 C19orf33 C1orf116 C1orf35 C2CD2 C2CD5 C5orf22 C5orf24 C8orf33 CAD CALCOCO2 CALD1 CAMK2D CAMK2G CAMSAP2 CAP1 CAP2 CAPN2 CAPNS1 CAPRIN1 CAPZB CARHSP1 CARMIL1 CASK CAST CAV1 CAVIN1 CAVIN2 CAVIN3 CBX5 CBX8 CC2D1A CCAR1 CCAR2 CCDC124 CCDC137 CCDC14 CCDC6 CCDC86 CCDC88A CCDC9 CCDC97 CCNL1 CCNT1 CCNY CCT2 CCT3 CCT4 CD276 CD2AP CD44 CD99 CD99L2 CDC123 CDC16 CDC23 CDC26 CDC27 CDC37 CDC37L1 CDC42BPA CDC42BPB CDC42EP4 CDC5L CDC73 CDCA2 CDCA3 CDCA8 CDH1 CDH2 CDK11B CDK12 CDK13 CDK9 CDKAL1 CDKN2AIP CDV3 CEBPZ CEMIP2 CENPF CEP131 CEP170 CEP41 CEP43 CEP55 CEP97 CERT1 CFAP36 CFL1 CGAS CGGBP1 CGN CHAF1A CHAF1B CHAMP1 CHD1 CHD1L CHD2 CHD3 CHD4 CHD8 CHERP CHLSN CHMP2B CHMP5 CHORDC1 CHTOP CIAPIN1 CIRBP CIT CIZ1 CKAP2 CKAP5 CKS1B CLASP2 CLCC1 CLIC1 CLINT1 CLIP1 CLIP2 CLMN CLN6 CLNS1A CLUH CNBP CNN3 CNOT12 CNOT2 CNOT3 CNP COG3 COG7 COIL COPA COPB1 COPG1 COPRS COPS3 CORO7 CPLX2 CPNE1 CPPED1 CPSF1 CPSF2 CPSF3 CPSF4 CPSF7 CREB1 CREBBP CRIP2 CRK CRKL CSDE1 CSNK1A1 CSNK1G3 CSRP1 CSTF2 CTCF CTDP1 CTNNA1 CTNNB1 CTNND1 CTPS2 CTTN CTTNBP2NL CUL4A CUL4B CUX1 CWC15 CWC22 CXXC1 CYB5B CYFIP1 DAG1 DBN1 DBNL DBR1 DCAF1 DCBLD2 DCK DCTN1 DCTN2 DCTN4 DCTPP1 DCUN1D5 DDA1 DDB2 DDI2 DDRGK1 DDX10 DDX17 DDX20 DDX21 DDX23 DDX27 DDX31 DDX39A DDX39B DDX3X DDX41 DDX42 DDX46 DDX47 DDX49 DDX5 DDX50 DDX52 DDX54 DEK DENND4C DENR DERL1 DFFA DHCR7 DHX15 DHX29 DHX30 DHX36 DHX38 DHX8 DHX9 DIAPH1 DIAPH3 DIDO1 DIP2B DIS3L2 DKC1 DLG1 DLGAP4 DLGAP5 DNAJB1 DNAJB2 DNAJC1 DNAJC2 DNAJC9 DNM1 DNM1L DNMT1 DNPH1 DNTTIP2 DOCK1 DOCK10 DOCK5 DOCK7 DPF2 DPP9 DPYSL2 DPYSL3 DSG2 DSN1 DSP DST DSTN DTD1 DTX3L DUS2 DUSP11 DYNC1H1 DYNC1I2 DYNC1LI1 DYNC1LI2 EBNA1BP2 ECT2 EDC3 EDC4 EDF1 EEF1AKMT2 EEF1B2 EEF1D EEF2 EFHD2 EGFR EGLN1 EHBP1 EHBP1L1 EHD2 EHD4 EHMT1 EHMT2 EIF1AD EIF2A EIF2AK2 EIF2B2 EIF2B4 EIF2B5 EIF2D EIF2S2 EIF3A EIF3B EIF3C EIF3E EIF3G EIF3H EIF3I EIF3J EIF3L EIF4B EIF4EBP1 EIF4G1 EIF4G2 EIF4G3 EIF4H EIF5 EIF5B EIF6 ELAC2 ELAVL1 ELF1 ELF3 ELMO2 ELOA EMC4 EMD EMG1 EML1 EML4 ENAH ENO1 ENO2 ENSA EP400 EPB41L1 EPB41L2 EPHA2 EPN1 EPRS1 EPS15L1 EPS8 EPS8L2 ERBB2 ERBIN ERC1 ERCC6L ERI1 ERMP1 ESF1 ESS2 ESYT2 ETFB EVL EVPL EXD2 EXOC4 EXOC7 EXOC8 EXOSC1 EXOSC10 EXOSC2 EZR F11R FAM107B FAM114A1 FAM114A2 FAM120A FAM169A FAM171B FAM241B FANCD2 FARSA FAS FASN FAT1 FBL FBLIM1 FBXO30 FBXO6 FCHO2 FEN1 FERMT2 FGD6 FHOD1 FIGNL1 FIP1L1 FKBP15 FKBP3 FKBP4 FKBP8 FLNA FLNB FLOT1 FLVCR1 FLYWCH1 FLYWCH2 FNBP4 FNDC3B FOXK2 FRG1 FRMD8 FSCN1 FTSJ1 FTSJ3 FUBP1 FUBP3 FUNDC2 FUS FXR1 FXR2 G3BP1 G6PD GABPA GAPDH GAPVD1 GARS1 GART GATAD2A GATAD2B GBE1 GBF1 GCC2 GCLC GCN1 GEMIN4 GEMIN5 GFPT1 GFPT2 GIGYF2 GINS3 GIPC1 GIT1 GIT2 GLYR1 GNAS GNG5 GNL3 GNL3L GOLGA1 GOLGA2 GOLGA3 GOLGA4 GOLGA5 GOLGB1 GOLPH3 GORASP2 GOSR1 GPAT3 GPATCH4 GPATCH8 GPHN GPKOW GPN1 GPRC5A GPRC5C GPS1 GRB14 GRIPAP1 GRWD1 GSDMD GSDME GSK3A GSK3B GSPT1 GSPT2 GTF2E2 GTF2F1 GTF2F2 GTF2I GTF3C1 GTF3C2 GTF3C3 GTF3C4 GTF3C5 GTPBP1 GTPBP4 H1-0 H1-3 H1-4 H1-5 H3-3B H3C12 HACD3 HAUS6 HBS1L HCFC1 HDAC1 HDAC2 HDGF HDGFL2 HDLBP HEATR1 HEATR3 HEATR5B HEATR6 HECTD1 HELLS HERC1 HGH1 HGS HLA-A HLTF HMCES HMGA1 HMGA2 HMGB1 HMGCS1 HMGN1 HMGN3 HMGN5 HMMR HMOX1 HNRNPA0 HNRNPA1 HNRNPA2B1 HNRNPAB HNRNPC HNRNPD HNRNPF HNRNPH1 HNRNPH3 HNRNPK HNRNPL HNRNPLL HNRNPM HNRNPR HNRNPU HNRNPUL2 HOMER3 HOOK1 HOOK3 HP1BP3 HSBP1 HSF1 HSP90AB1 HSPA12A HSPA4 HSPA8 HSPB1 HSPBP1 HTATSF1 HUWE1 HYPK IBTK IK IKBKG ILF3 ILK ILKAP INA INCENP INF2 INTS9 IPO5 IQGAP1 IQGAP3 IRF2BP2 IRF2BPL ITGA3 ITGB1 ITGB4 ITGB5 ITPK1 ITPR3 ITPRID2 IWS1 JMJD6 JPT1 JPT2 JUN JUND JUP KANK2 KAT7 KCMF1 KDM1A KDM2A KDM2B KDM3A KDM3B KHDRBS1 KHSRP KIAA1671 KIDINS220 KIF11 KIF13B KIF14 KIF15 KIF20A KIF21A KIF22 KIF23 KIF2A KIF2C KIF3B KIF4A KIFC1 KIFC3 KIN KLC1 KLC2 KLC4 KMT2A KNOP1 KNSTRN KPNA2 KPNA3 KPNA4 KPNA5 KPNA6 KRI1 KRT18 KSR1 KTN1 LAMTOR1 LARP1 LARP4 LARP4B LARP7 LAS1L LASP1 LBR LDHA LDHB LEMD2 LEMD3 LENG1 LEO1 LIG1 LIMA1 LIMD1 LMCD1 LMF2 LMNA LMNB1 LMNB2 LMO7 LNPEP LPP LRBA LRIF1 LRRC40 LRRC41 LRRC47 LRRC59 LRRC8A LRRC8D LRRFIP1 LRRFIP2 LSG1 LSM14A LSM14B LUC7L LUC7L2 LUZP1 LYAR LYN M6PR MACF1 MAD1L1 MAD2L1 MAGED2 MAP1A MAP1B MAP1S MAP2K1 MAP2K2 MAP2K3 MAP2K4 MAP2K6 MAP3K20 MAP4 MAP7 MAP7D2 MAPK1 MAPK1IP1L MAPK3 MAPRE1 MAPRE2 MAPRE3 MARCKS MARCKSL1 MARK2 MARK3 MASTL MAT2A MATR3 MAVS MAZ MBD2 MBD3 MCM3 MCM3AP MCM4 MCM6 MCM7 MCMBP MDC1 MEA1 MEAK7 MECP2 MED1 MED12 MED14 MED24 MED4 MEPCE METAP2 METTL1 METTL13 METTL16 METTL3 MFAP1 MFF MIA2 MIA3 MID1 MIDEAS MINK1 MISP MKI67 MKRN2 MLF2 MLH1 MLPH MMGT1 MMS19 MOB1A MOB1B MON2 MORF4L2 MPDZ MPG MPHOSPH6 MPP2 MPRIP MPZL1 MRE11 MRTFB MSH3 MSH6 MSN MTA1 MTA2 MTDH MTMR1 MVD MVP MYADM MYBBP1A MYH10 MYH14 MYLK MYO15B MYO18A MYO19 MYO1C MYO1E MYO5A MYO6 MYOF MZT2B NACA NAP1L1 NAP1L4 NAPG NARS1 NASP NAT10 NBEA NBN NCAPD2 NCAPD3 NCAPG NCAPH NCBP1 NCBP2 NCBP3 NCOA3 NCOA5 NCOR1 NCOR2 NDC1 NDE1 NDRG1 NDRG3 NEDD1 NEDD4 NEK9 NELFA NELFE NES NF1 NFIC NFKB1 NFKB2 NFX1 NFXL1 NGDN NHERF2 NIBAN2 NIFK NIPBL NKAP NKRF NLN NLRP2 NMD3 NME1 NME2 NMT1 NMT2 NOB1 NOC2L NOC3L NOL6 NOL8 NOLC1 NOM1 NONO NOP14 NOP16 NOP2 NOP53 NOP56 NOP58 NOSIP NPLOC4 NPM1 NPM3 NR3C1 NRDC NRG1 NRP1 NSD2 NSD3 NSFL1C NSMCE2 NT5C NT5C2 NUCKS1 NUCLEOLIN NUDC NUDCD1 NUDT5 NUDT9 NUFIP2 NUMA1 NUMB NUP107 NUP133 NUP153 NUP155 NUP188 NUP205 NUP214 NUP35 NUP50 NUP62 NUP85 NUP88 NUP93 NUP98 NVL NXF1 OAS3 OCIAD1 OFD1 OGFR ORC2 ORC3 ORC4 OSBP OSBPL11 OSBPL5 OSBPL8 OSBPL9 OTUB1 OTUD4 OTUD5 OXSR1 PA2G4 PABPC4 PABPN1 PACSIN2 PAF1 PAFAH1B2 PAICS PAK1 PAK2 PAK4 PALLD PALM2AKAP2 PALS1 PANK4 PAPOLA PARD3 PARD6B PARN PARP4 PARVA PATL1 PAWR PAXBP1 PBK PBRM1 PCBP1 PCBP2 PCF11 PCIF1 PCLAF PCM1 PCNP PCYT1A PCYT2 PDAP1 PDCD11 PDCD6IP PDCL3 PDE12 PDHA1 PDLIM1 PDLIM2 PDLIM5 PDLIM7 PDS5A PDS5B PDXDC1 PDZD8 PEA15 PEBP1 PEX14 PEX19 PEX5 PFKFB3 PFKL PFKP PGAM1 PGD PGM1 PGM2 PGM3 PHAX PHC2 PHC3 PHF3 PHF6 PHIP PHKA2 PHKB PHLDA2 PHLDB2 PI4K2A PIAS1 PICALM PIH1D1 PIK3R4 PINX1 PIP4K2A PIP4K2B PIP4P2 PKM PKN1 PKN2 PKP2 PKP3 PLAA PLCB3 PLCG1 PLEC PLEKHA5 PLIN3 PLK1 PLPBP PLRG1 PLS3 PLXNB2 PML PNKP PNN PNO1 PNPO PODXL POF1B POGZ POLA1 POLA2 POLD3 POLDIP2 POLDIP3 POLE POLE4 POLR1A POLR1C POLR1F POLR1G POLR2A POLR2I POM121 POM121C POP1 POR PPAN PPFIA1 PPFIBP1 PPHLN1 PPIG PPL PPM1G PPME1 PPP1CA PPP1CB PPP1R10 PPP1R12A PPP1R14B PPP1R18 PPP1R2 PPP1R8 PPP1R9B PPP2R5D PPP2R5E PPP4R2 PPP4R3A PPP6R1 PPP6R3 PQBP1 PRAG1 PRC1 PRCC PRDX6 PRKAA1 PRKAA2 PRKAB1 PRKAR1A PRKAR2A PRKCA PRKD2 PRKDC PRKRA PRPF3 PRPF31 PRPF38A PRPF40A PRPF6 PRPF8 PRR11 PRR14L PRRC1 PRRC2A PRRC2B PRRC2C PSIP1 PSMA1 PSMA2 PSMA4 PSMA5 PSMB6 PSMC1 PSMC3 PSMD1 PSMD11 PSMD12 PSMD4 PSME2 PSME3IP1 PSME4 PSMG1 PSPC1 PTBP1 PTDSS1 PTK2 PTMA PTMS PTPN1 PTPN11 PTPN12 PTPRJ PTRH2 PUF60 PUM1 PUM2 PVR PWP1 PXN PYGB PYM1 QKI QSER1 QSOX2 RAB11FIP1 RAB11FIP2 RAB11FIP5 RAB12 RAB13 RAB14 RAB1A RAB21 RAB34 RAB3GAP1 RAB3GAP2 RAB4A RAB6A RAB7A RAB8A RABGAP1 RABL3 RABL6 RACGAP1 RACK1 RAD18 RAD21 RAD23B RAD51AP1 RAD51C RAI1 RAI14 RALB RALY RANBP1 RANBP2 RANBP3 RANGAP1 RAP1GAP RARS1 RAVER1 RB1 RBBP5 RBBP6 RBBP7 RBFOX2 RBM10 RBM12B RBM14 RBM15 RBM15B RBM17 RBM23 RBM25 RBM26 RBM27 RBM28 RBM3 RBM33 RBM34 RBM39 RBM42 RBM6 RBM8A RBMS2 RBMX RBPMS RBX1 RCC2 RDX RECQL REEP3 REEP4 RELA REPIN1 REPS1 RETREG2 RETREG3 RFC1 RFX5 RGPD6 RHBDF2 RHPN2 RIC8A RIF1 RIN1 RING1 RIOK2 RIOX1 RIOX2 RMDN3 RNF113A RNF126 RNF181 RNF20 RNF213 RNF214 RNH1 RNPS1 RP2 RPA1 RPAP3 RPL12 RPL13 RPL15 RPL18A RPL19 RPL21 RPL24 RPL27A RPL29 RPL30 RPL4 RPL7 RPL7L1 RPL8 RPLP1 RPLP2 RPRD2 RPS10 RPS11 RPS13 RPS14 RPS20 RPS27 RPS28 RPS3 RPS6 RPS6KA1 RPS6KA3 RPS6KA4 RPS6KB1 RRAS RRBP1 RRM2 RRP1 RRP12 RRP15 RRP1B RRP8 RRS1 RSF1 RSL1D1 RSRC2 RTF1 RTF2 RTN3 RTN4 RUFY1 S100A16 SACK1H SAFB SAFB2 SAMD4B SAMHD1 SAP30BP SARNP SART1 SART3 SBDS SBNO1 SCAF1 SCAF11 SCAF4 SCAMP1 SCAMP2 SCAMP3 SCD SCML2 SCRIB SCRN2 SCYL2 SDCBP SEC16A SEC22B SEC23IP SEC24A SEC24B SEC24C SEC61B SENP3 SEPTIN10 SEPTIN6 SEPTIN7 SEPTIN8 SEPTIN9 SERBP1 SET SETD1A SETD3 SF1 SF3A1 SF3A3 SF3B1 SF3B2 SFPQ SGPP1 SGTA SH2D4A SH3GL1 SH3KBP1 SHC1 SHCBP1 SHMT2 SHTN1 SIN3A SIPA1L3 SIRT1 SKIC2 SLC12A2 SLC12A7 SLC1A5 SLC29A1 SLC2A1 SLC30A1 SLC33A1 SLC35B2 SLC35E1 SLC35F2 SLC35F6 SLC39A7 SLC3A2 SLC46A1 SLC4A1AP SLC4A2 SLC6A6 SLC7A11 SLC7A5 SLK SLMAP SLTM SLX9 SMAP1 SMARCA2 SMARCA5 SMARCAD1 SMARCB1 SMARCC1 SMARCC2 SMARCD2 SMARCE1 SMC1A SMC5 SMG8 SMG9 SMN2 SMNDC1 SMPD4 SMURF2 SNAP23 SNAP29 SNAPIN SND1 SNRNP200 SNRPA SNRPA1 SNRPC SNRPD2 SNTB1 SNW1 SNX1 SNX12 SNX17 SNX2 SNX27 SNX3 SNX5 SOAT1 SON SP1 SP3 SPAG1 SPAG5 SPAG7 SPAG9 SPATS2 SPATS2L SPCS2 SPDL1 SPECC1 SPEN SPIN1 SPNS1 SPTAN1 SPTBN1 SPTY2D1 SQSTM1 SRA1 SRBD1 SRC SRCAP SRFBP1 SRP19 SRP72 SRPK1 SRPRB SRRM1 SRRM2 SRRT SRSF1 SRSF10 SRSF2 SRSF3 SRSF5 SRSF6 SRSF7 SRSF9 SRXN1 SSB SSR3 SSRP1 STAG2 STAT1 STAT3 STAU1 STAU2 STIM1 STIP1 STK10 STK11IP STK3 STK38 STK4 STMN1 STRAP STRN STRN3 STRN4 STT3B STUB1 STX10 STX4 STX5 STX7 STXBP1 STXBP3 SUB1 SUGP1 SUGP2 SUGT1 SUN1 SUN2 SUPT16H SUPT5H SUPT6H SURF2 SURF6 SUZ12 SVIL SYAP1 SYMPK SYNCRIP SYNE1 SYNGR2 SYNJ2 SYNM SYNPO SYNRG SZRD1 TAB1 TACC1 TACC2 TAF15 TAF4 TAF6 TAF8 TAGLN2 TALDO1 TAOK1 TAOK2 TAOK3 TARBP2 TARDBP TARS1 TAX1BP3 TBC1D10B TBC1D13 TBC1D15 TBC1D23 TBC1D5 TBCB TBK1 TCEA1 TCEAL4 TCERG1 TCF25 TCOF1 TCP11L1 TDRD7 TELO2 TENT4B TEPSIN TERF2 TERF2IP TEX10 TEX264 TFG TFIP11 TFRC THOC2 THOC5 THRAP3 TIGAR TIMELESS TIPIN TJP1 TJP2 TK1 TLE1 TLK1 TLN1 TLN2 TMCO1 TMEM106B TMEM201 TMEM209 TMEM214 TMEM43 TMF1 TMOD3 TMPO TMSB10 TMSB4X TMX1 TNFAIP2 TNIP1 TNRC6A TNRC6B TNS3 TNS4 TOM1 TOM1L2 TOMM20 TOMM22 TOMM34 TOMM6 TOP1 TOP2A TOP2B TOR1AIP1 TOR1AIP2 TOR4A TP53BP1 TP53BP2 TP53RK TPCN1 TPD52 TPD52L2 TPM4 TPPP3 TPR TPX2 TRA2A TRA2B TRAF2 TRAFD1 TRAM1 TRAP1 TRIM16 TRIM24 TRIM25 TRIM28 TRIM33 TRIM47 TRIM56 TRIO TRIOBP TRIP10 TRIP11 TRIP12 TRIP4 TRIR TRMT1L TRMT6 TRRAP TRUB1 TSC22D1 TSC22D2 TSG101 TSLIG3A TSNAX TSSC4 TTF1 TTI1 TUBB4B TUT7 TWF1 TWF2 TXLNA TXLNG U2AF1 U2SURP UACA UBA1 UBA5 UBAP2 UBAP2L UBASH3B UBE2A UBE2E1 UBE2E2 UBE2H UBE2J1 UBE2O UBE2T UBE3C UBE4B UBR4 UBR5 UBTF UBXN1 UBXN4 UBXN7 UCK2 UFD1 UGDH UHRF1 UIMC1 UNC45A UNG UPF1 URB1 URI1 USO1 USP10 USP14 USP15 USP24 USP3 USP39 USP47 USP5 USP8 USP9X UTP14A UTP18 UTP20 UTP25 UTP3 UTRN VAC14 VAMP3 VAMP8 VAPA VAPB VASP VAV2 VCL VCP VCPIP1 VDAC2 VEZT VIM VIRMA VPS13C VPS26B VPS35 VPS37A VPS4A VRK1 VTI1B WAC WARS1 WASF2 WASHC2A WASHC2C WASHC4 WASL WBP11 WDFY1 WDHD1 WDR33 WDR36 WDR43 WDR44 WDR46 WDR55 WDR70 WDR74 WFS1 WIPF2 WIPI2 WIZ WNK1 WNK2 WRAP53 WRN WTAP XPC XPO1 XRCC5 XRCC6 XRN1 XRN2 YAF2 YBX1 YBX3 YIF1B YJU2 YKT6 YLPM1 YTHDC1 YTHDC2 YTHDF1 YTHDF2 YWHAQ YY1 ZBTB7A ZC2HC1A ZC3H11A ZC3H13 ZC3H14 ZC3H15 ZC3H18 ZC3H4 ZC3H7A ZC3HAV1 ZC3HAV1L ZC3HC1 ZCCHC7 ZCCHC8 ZFAND5 ZFP91 ZFYVE16 ZGPAT ZMYM2 ZMYM3 ZMYM4 ZMYND8 ZNF143 ZNF148 ZNF185 ZNF217 ZNF280C ZNF281 ZNF316 ZNF326 ZNF384 ZNF428 ZNF574 ZNF598 ZNF609 ZNF622 ZNF638 ZNF787 ZNF800 ZNHIT2 ZNRD2 ZRANB2 ZW10 ZYX
